Source: Rummagene, which extracts columns of genes from supplementary tables. Genes are given as human symbols even where the study used another organism, and not in the table's order.

Genes (333): ABHD14B, ACBD3, ACOT7, ACP3, ACSL1, ACY1, AFG2B, AHNAK, ALDH2, AMPD2, ANKRD17, ANKRD44, ANKS1A, ARHGAP17, ARHGAP18, ARHGEF11, ARIH2, ARL6IP4, ARNT, ARPP19, ASAH1, ASH2L, ASPH, ATP2A3, AVL9, BAG1, BAG4, BCL2, BCL2L13, BLMH, BLTP3B, BMI1, BRAP, BROX, C5orf22, CAMSAP1, CBR3, CCDC124, CCZ1, CD300A, CD84, CDC40, CDC42, CDV3, CEBPA, CEP85, CFAP20, CFD, CHMP4A, CHUK, CIAO2A, CIAO2B, CIZ1, CLCN7, CNBD2, CNOT12, CNP, CNTROB, COA4, COG6, COMMD4, CPNE2, CRTAP, CSNK2A2, CSTA, CTH, CTSZ, CXXC1, DAGLB, DDX49, DDX60, DENND10, DENND3, DHPS, DHX33, DHX36, DHX57, DICER1, DLX5, DNAJB6, DNAJC1, DNAJC13, DOCK11, DPYSL3, DTX3L, DYSF, ECI1, EIF3J, EIF4EBP1, ELF2, ENG, EYA3, FAM107B, FAR1, FCER2, FLOT1, FMNL1, FNDC3A, FUCA1, FXR1, FYCO1, FYTTD1, GAA, GET4, GGH, GID8, GIPC3, GIT1, GLB1, GMPR2, GNA13, GNG7, GPCPD1, GREB1, GRN, GTF2B, GTPBP2, GUF1, HAGH, HAX1, HEBP1, HECTD1, HIBCH, HK1, HMGA2, INCENP, INSR, IRGQ, ITGA4, ITGA5, ITGAM, KEAP1, KIF16B, KIF22, KIF4A, KIFC1, KNL1, KNOP1, KPNA1, KPNA4, LARS2, LEMD2, LEMD3, LILRB4, LNPEP, LPXN, LRRC14, LRRC8D, LYZ, MAD1L1, MAFG, MAK16, MAP3K20, MAPK8, METTL16, METTL25, METTL3, MFF, MIPEP, MITD1, MORC3, MPO, MRPL46, MTG1, MYO1G, NAA10, NABP2, NACC1, NAE1, NCAPD3, NCBP3, NDUFAF4, NDUFB3, NELFCD, NFIC, NKRF, NMD3, NR3C1, NT5DC2, NUCB1, NUDT1, NUDT19, NUP155, OGT, ORC5, OSBPL3, OXR1, P2RX4, P2RX7, P3H1, P4HA1, PAFAH1B1, PDHX, PDLIM5, PEA15, PGD, PHACTR3, PHC3, PHF10, PHIP, PITPNC1, PLA2G4A, PLD4, PLEKHO2, PLOD1, PMVK, POGLUT3, POLDIP3, POLR3B, POM121C, POMP, PPP1R21, PPP1R27, PPP3CB, PPP3R1, PPP4R3A, PREB, PRKCI, PRP4K, PRRC2A, PSMB2, PSMB9, PTCD1, PTPA, PTPRE, PXK, RAB18, RAB35, RAB43, RAB44, RAB4B, RABEP2, RABGAP1, RASA3, RCN1, RCN2, RER1, RIC8A, RIGI, RIMOC1, RIPK1, RIPK2, RNF114, RNF126, RNF138, RNF20, RP2, RPAP3, RPL22L1, RPUSD2, RRM1, RSBN1L, RSRC2, RSU1, RUNX1, SAMD4B, SAMHD1, SAP30BP, SDE2, SDHA, SEC16A, SELPLG, SENP6, SERPINB8, SERPINH1, SF3B6, SHCBP1, SKA3, SKP1, SKP2, SLC25A24, SLC27A3, SLC30A5, SLC30A7, SMN1, SNX18, SPECC1, SPTLC1, SRPK2, SRSF4, SSNA1, STAT3, STX5, SUZ12, TAF2, TBCE, TEX264, TFAP4, TFB2M, TFRC, TGFB1, THUMPD1, TIMELESS, TMEM43, TMEM87A, TMF1, TMSB4X, TNPO3, TOM1, TP53BP2, TPX2, TRIM33, TRIM4, TRMT5, TSEN15, TXNDC17, UAP1, UBE2S, UBE2T, UBE2Z, UBE3A, UBTF, UNG, UROS, USP3, USP4, VMAC, VPS26B, VPS39, VPS45, VTA1, WARS1, WASHC4, WDR62, ZBTB44, ZDHHC17, ZMYM2, ZNF316, ZNF451, ZNF460, ZNF516, ZNF593, ZYG11B
Column: 43018_2024_736_MOESM3_ESM.xlsx-Supplementary_Table_3-Unnamed_2

Genes (38): CAPRIN1, COIL, CSTF2, DDX3X, DDX5, DDX51, DDX54, ELAVL1, FUBP1, GIGYF2, HNRNPA1, HNRNPA2B1, HNRNPAB, HNRNPD, HNRNPDL, HSPB1, HUWE1, KHDRBS1, KHSRP, LMNB1, MIOS, PABPC1, PNN, POLR1G, PRPF40A, RPL13, SAFB2, SMN1, SUZ12, TFG, TPR, TRA2B, TRIP6, VIM, WAS, WIPF1, XRN2, ZNF326
Column: 43018_2024_736_MOESM3_ESM.xlsx-Supplementary_Table_4-Unnamed_6

Genes (12): CAPRIN1, DDX3X, ELAVL1, GIGYF2, HNRNPD, HSPB1, HUWE1, KHDRBS1, PABPC1, TPR, VIM, XRN2
Column: 43018_2024_736_MOESM3_ESM.xlsx-Supplementary_Table_5-Supplementary_Table_5_Translation_and_DNA_damage_response_related_targets_of_PRMT9_in_SILAC_analysis_Related_to_Fig_3d

Genes (99): ADA2, ADAM28, ADAMDEC1, ADAP2, ALOX5AP, APOL1, AXL, BCL3, C3, C5orf15, CAPZA1, CIMAP1B, CSF1R, CXCL10, CYSTM1, CYTIP, DDX60, DHX58, DIPK2A, EMP1, EPSTI1, FADS1, FBXO39, FCER1G, FGD2, GBP2, GBP3, GPNMB, HELZ2, HERC6, HESX1, HMGB2, HMOX1, ICAM1, IFI16, IFI35, IFI44, IFI44L, IFI6, IFIH1, IFIT1, IFIT2, IFIT3, IFIT5, IFITM1, IL1B, IL1RN, IL4I1, IL7R, IRF7, ISG15, ITGAM, ITGAX, ITGB1, JMY, JUP, LGALS3BP, LY96, MAML2, MMP19, MSC, MX2, NCF1, NFKB2, NFKBIA, OAS1, OAS2, OAS3, OASL, OPTN, PARP10, PARP9, PML, PRMT9, RELB, RSAD2, S100A10, SAMD9, SAMD9L, SEMA4A, SGK1, SHFL, SLC35B2, SLC37A2, SLFN5, SP110, SPP1, STAP1, STAT2, TIFAB, TNFAIP3, TNFSF13B, TRIM69, UBA7, UBE2L6, VAT1L, VIM, VKORC1L1, XAF1
Column: 43018_2024_736_MOESM3_ESM.xlsx-Supplementary_Table_9-Supplementary_Table_9_PRMT9_KD_signature_used_for_ICB_response_clinical_trial_analysis_FC_2_p_0_05

Genes (8): CARM1, PRMT1, PRMT2, PRMT3, PRMT5, PRMT6, PRMT7, PRMT9
Column: 43018_2024_736_MOESM6_ESM.xlsx-Fig_1a-Relative_PRMTs_mRNA_level

Genes (9): CARM1, FUT1, PRMT1, PRMT2, PRMT3, PRMT5, PRMT6, PRMT7, PRMT9
Column: 43018_2024_736_MOESM6_ESM.xlsx-Fig_1c-Relative_PRMTs_mRNA_level

Genes (5): C2, C4A, C5, C7, C9
Column: 43018_2024_736_MOESM13_ESM.xlsx-Fig_5q-in_CD8_cells

Genes (5): C3, C4A, C6, C7, C9
Column: 43018_2024_736_MOESM13_ESM.xlsx-Fig_5r-in_CD4_cells

Genes (7): DDX3X, ELAVL1, HNRNPA1, HSPB1, HUWE1, KHDRBS1, XRN2
Column: 43018_2024_736_MOESM17_ESM.xlsx-Fig_7d-Relative_Lucia_activity

Genes (20): CXCL10, DDX60, GBP2, HELZ2, IFI35, IFI44, IFI44L, IFIT1, IFIT2, IFIT3, IFITM1, IRF7, ISG15, OAS1, OASL, RSAD2, RTP4, SP110, STAT2, TRIM21
Column: 43018_2024_736_MOESM32_ESM.xlsx-Ext_Fig_8c-Molm13_-_IFNα_Response_Genes

Paper: PMC11056319
